Gene lists read by software from the paper's tables and supplementary files (Rummagene). Names were converted to human gene symbols, whatever the organism studied; row order is not kept.

Genes (5): DHH, GLI2, IHH, RUNX2, SHH
Column: pone.0289912.s004.xlsx-Sheet1-gene
Caption: experiment was conducted in triplicates. The primers used in this study are shown in **S2 Table**  Primers in the experiment.(XLSX)  Click here for additional data file

Genes (64): ANKRA2, CARM1, CBFB, CCNB1, CDON, CEBPB, CITED2, CREB1, CREBBP, CTNNB1, DHH, E2F4, EP300, ESR1, FOS, GAS1, GLI1, GLI2, GLI3, HDAC1, HDAC4, HHIP, HIF1A, IHH, IL37, IRF3, JMY, JUN, KAT2B, KLF4, MDM2, MEF2A, MYB, MYC, MYOD1, NCOA1, NCOA3, NCOR1, NCOR2, NUP155, PPARG, PTCH1, PTCH2, RELA, RUNX1, RUNX2, SHH, SIRT1, SKIL, SMAD2, SMAD3, SMAD4, SMO, SMURF2, SP1, STAT1, STAT3, STK36, SUFU, TGFBR1, TP53, UBE2I, YY1, ZFYVE9
Column: pone.0289912.s005.xls-Sheet1-name; pone.0289912.s005.xls-Sheet1-shared_name
Caption: of each gene in the network, we identified 30 genes as the hub genes (**S3 Table**)  Characteristics of proteins invovlved in the network.(XLS)  Click here for additional data file

Genes (594): AAGAB, AATF, ABAT, ABCG2, ACAA2, ACACA, ACE, ACHE, ACP3, ACSL1, ACSL4, ACTA2, ACTB, ADAMTS1, ADCY2, ADCY8, ADH1A, ADH1B, ADH1C, ADH7, ADRA1B, ADRA1D, ADRA2A, ADRA2B, ADRA2C, ADRB1, ADRB2, ADSS1, AGER, AGXT, AGXT2, AHCY, AHR, AHSA1, AKR1B1, AKR1C1, AKR1C3, AKT1, ALAD, ALAS1, ALAS2, ALB, ALDH1A1, ALDH2, ALDH5A1, ALDH9A1, ALG5, ALOX5, ALPI, AMD1, AMY1B, AMY2A, ANGPT1, ANGPTL6, APAF1, APC, APC2, APLNR, APOB, APP, AR, ARG1, ARHGEF4, ARSI, ASNS, ATF2, ATP13A2, ATP2C1, ATP5F1B, AWAT1, AZIN1, B4GALT4, BAD, BAP1, BARD1, BAX, BCAT1, BCHE, BCL2, BCL2L1, BDNF, BEX2, BIRC5, BLMH, BTK, C1orf35, C5AR1, CA2, CAD, CALCR, CALM2, CASP1, CASP3, CASP7, CASP8, CASP9, CAT, CAV1, CBR1, CCK, CCL2, CCNA2, CCNB1, CCND1, CCND2, CD40, CD40LG, CD5L, CD80, CD86, CDC25B, CDC25C, CDK1, CDK2, CDK4, CDK6, CDKN1A, CELA3B, CES2, CETP, CFLAR, CHEK1, CHEK2, CHI3L1, CHRM1, CHRM2, CHRM3, CHRM4, CHRM5, CHRNA2, CHUK, CITED1, CKM, CLDN4, CMYA5, CNN3, COL1A1, COL3A1, COL7A1, COMP, CPT1A, CPT2, CRAT, CREB1, CRP, CSAG1, CSF2, CTH, CTNNB1, CTRB1, CTSB, CTSC, CTSD, CXCL10, CXCL11, CXCL2, CXCL8, CYCS, CYP19A1, CYP1A1, CYP1A2, CYP1B1, CYP21A2, CYP2A6, CYP3A4, DAO, DCAF5, DENND11, DHODH, DIO1, DKK4, DMBT1, DNAH3, DNPEP, DPH1, DPP4, DRD1, DRD2, DRD5, DUOX2, E2F1, E2F2, EBI3, ECE1, EDN1, EDNRA, EEF1E1, EGF, EGFR, EIF6, ELK1, ENPEP, EP300, ERBB2, ERBB3, ERFE, ESR1, ESR2, F11R, F13A1, F3, F7, FABP1, FANCE, FASLG, FASN, FBLN1, FCER2, FGF2, FH, FLT1, FLT4, FLVCR1, FOLH1, FOS, FOSL2, G6PC1, G6PD, GABBR1, GABRA1, GABRE, GABRG3, GADD45A, GALE, GAP43, GATM, GCAT, GCG, GCH1, GCLC, GCLM, GFAP, GFOD2, GGT5, GH1, GHR, GJA1, GLA, GLB1, GLDC, GLRA2, GLRA3, GLUD1, GLUD2, GLUL, GLYAT, GLYATL1, GNMT, GOT1, GOT2, GPHN, GPI, GPR55, GPR84, GPT, GPT2, GRIA1, GRIA2, GRIK2, GRIN1, GRIN2C, GRIN2D, GSK3B, GSR, GSTA1, GSTA2, GSTM1, GSTM2, GSTP1, GSTZ1, GYS1, HAS2, HAVCR1, HDC, HECW1, HIF1A, HK1, HK2, HLA-DOB, HMGCR, HMOX1, HNF1A, HNF4A, HP, HPRT1, HRH1, HSD17B1, HSD17B11, HSD17B6, HSF1, HSP90AA1, HSPA5, HSPB1, HTR1A, HTR1B, HTR2A, HTR2C, HTR3A, ICAM1, IFNB1, IFNG, IGF1R, IGF2, IGFBP3, IKBKB, IKBKG, IL10, IL13, IL1A, IL1B, IL2, IL23A, IL26, IL4, IL6, IMPA1, INS, INSR, IRF1, ISG20, ITGB2, ITGB3, ITM2C, JAK2, JCAD, JUN, KCNH2, KDR, KISS1R, KYNU, LACTBL1, LCT, LDHA, LDHB, LDLR, LIF, LITAF, LPL, LRRC7, LTA4H, LTF, LYZ, MAGEA3, MAN2A1, MAOA, MAOB, MAPK1, MAPK14, MAPK8, MAPK8IP2, MBP, MC3R, MCC, MCL1, MDM2, ME1, ME2, ME3, MET, METAP2, MGAM, MGMT, MKI67, MLF1, MMACHC, MME, MMP1, MMP10, MMP12, MMP2, MMP3, MMP8, MMP9, MMUT, MOGAT2, MPO, MRGPRX2, MS4A2, MSL1, MT-ND6, MT2A, MTR, MTTP, MX2, MYC, MYDGF, MYLK, NAGS, NCF1, NCOA1, NCOA2, NF1, NFE2L2, NFKBIA, NFS1, NKX3-1, NLRC3, NOS2, NOS3, NPAS3, NPEPPS, NPM1, NPPA, NQO1, NR1I2, NR1I3, NR3C1, NR3C2, NT5C1A, NTRK2, NUF2, OAT, OCIAD1, ODC1, OLFM4, OLR1, OPLAH, OPRD1, OPRM1, OPRPN, OTC, P3H1, P3H3, P4HA1, P4HA2, P4HB, PAM, PARP1, PARP4, PC, PCNA, PCOLCE, PCYT1A, PDE3A, PDGFD, PDHB, PDHX, PDLIM7, PDX1, PDXP, PECAM1, PFAS, PGD, PGR, PHYKPL, PIPOX, PKIA, PLA2G1B, PLA2G2A, PLA2G2E, PLAT, PLAU, PLB1, PLG, PLK1, PNP, PON1, POR, PPARA, PPARD, PPARG, PPARGC1A, PPARGC1B, PPIA, PPIF, PRKCA, PRKCB, PRKCD, PRKCE, PRKCG, PRKCZ, PRSS1, PRSS3, PSMD3, PSME3, PTER, PTGER3, PTGES, PTGIS, PTGS1, PTGS2, PTPN1, PTPN6, PYGL, PYGM, PYY, RAC1, RAD51, RASA1, RASSF1, RB1, RBM45, RBP2, RELA, RFPL3, RGCC, RHO, RHOA, RNF31, RRM1, RUNX1T1, RUNX2, RXRA, RXRB, RXRG, RYR2, SCD, SCN5A, SDHA, SELE, SELP, SERINC3, SERPINA1, SERPINB2, SERPINB6, SERPIND1, SERPINE1, SFN, SH2D2A, SH3RF1, SHMT1, SHMT2, SI, SIRT1, SLC12A2, SLC22A5, SLC25A10, SLC25A12, SLC25A13, SLC25A16, SLC2A1, SLC2A2, SLC2A4, SLC36A1, SLC38A1, SLC43A1, SLC5A5, SLC6A1, SLC6A2, SLC6A3, SLC6A4, SLC6A9, SLC7A4, SLPI, SNCB, SOAT1, SOD1, SOD2, SP1, SP140, SPP1, SRC, SREBF1, SREBF2, SRR, STAT1, STAT3, SULT1E1, SULT2B1, SYNGAP1, TARS3, TBXA2R, TEP1, TFF1, TGFB1, TGFB1I1, THBD, TIMP1, TM9SF4, TMEFF1, TNFSF13B, TOP1, TOP2A, TOP2B, TP53, TPI1, TPO, TRIM26, TRPA1, TRPM2, TRPV1, TXNRD1, TYR, TYRP1, UCP2, UCP3, URGCP, VCAM1, VCP, VEGFA, XDH, XIAP, ZNF202, ZNF224
Column: pone.0289912.s007.xlsx-mapping-Gene_symble
Caption: analysis on these 503 metabolites to identify their candidate targets using TCMSP database (https://tcmsp-e.com/index.php) (**S5 Table**)  Candidate targets of the compounds in BSHXF from TCMSP database.(XLSX)  Click here for additional data file

Paper: PMC10686470
